Paper: PMC6454016
Gene lists read by software from the paper's tables and supplementary files (Rummagene). Names were converted to human gene symbols, whatever the organism studied; row order is not kept.

Column: Table_1.docx-0-protein_name
Caption: the control GST or the control GFP-Trap condition. We identified 74 hits for GST-2C (**Supplementary Table 1**)  Click here for additional data file
Genes (57): COQ6, RAB1B, CSE1L, ANKHD1, ARAP2, RPS16, RPS18, CFAP100, RAB33B, RPS10, PDZK1, NPM1, RPL14, PUS10, MYH1, CCDC63, RAB6B, PRDX1, ACLY, MORC4, CTTNBP2NL, HSD17B1, TRIM4, CBR1, H4C1, H2AC11, RPS5, PIP, MYH13, NEK10, EEF1A2, PHACTR3, NFATC2, ACTA1, H3C15, POLDIP3, HSP90AA1, LRGUK, RPS3, TTN, CYP26B1, EEF1B2, HSPA8, RAB43, LDHA, SYNE1, UNC80, H2BC18, H1-3, PRKDC, RPS9, BLTP3B, UCKL1, SSC4D, ASAP2, PYGM, MUC16

Column: Table_1.docx-1-protein_name
Caption: the control GST or the control GFP-Trap condition. We identified 74 hits for GST-2C (**Supplementary Table 1**)  Click here for additional data file
Genes (37): ATP5F1A, PRDX1, H2BC18, SERPINE2, ATP5MF, HSPA9, GRPEL1, EEF1B2, HSPA1A, NCF2, RDH12, H4C1, CTTNBP2NL, PKD1L3, EEF1G, CDHR2, CSE1L, RPL38, EEF1A1, SPTBN2, ANKHD1, IMPA1, HSPA6, HRNR, VIM, XAGE1A, HSPA1L, LCOR, HSPA8, SFMBT2, PRPF40A, ASAP2, ALB, CBR3, NEK10, TRIM4, CBR1

Column: Table_1.docx-2-protein_name
Caption: the control GST or the control GFP-Trap condition. We identified 74 hits for GST-2C (**Supplementary Table 1**)  Click here for additional data file
Genes (22): HSPA1L, HRNR, HSPA8, GFAP, PRDX2, HSPA2, ADAM7, UNC79, HSPA6, HSPA1A, ROCK2, PPM1G, EEF1G, PRDX1, ALB, CTTNBP2NL, ASAP2, SFMBT2, NRROS, ANKHD1, ATP7A, HSPA9

Column: Table_1.docx-3-protein_name
Caption: the control GST or the control GFP-Trap condition. We identified 74 hits for GST-2C (**Supplementary Table 1**)  Click here for additional data file
Genes (449): SH3GL1, STOML2, JAK3, PKM, RPL36, CHCHD3, ILF3, PRDX2, HTRA2, BZW2, DHX30, DNAJC7, COPB2, NIPSNAP1, RPL32, UQCRC1, PCBP2, NOLC1, RUVBL1, EPHA8, TCERG1, SLIRP, SPCS2, SLC38A2, GNB2, NDUFS7, CAPZB, H4C1, DYNC1I2, H3C15, SEC23IP, SYAP1, RPL23, CKAP5, SRSF6, PGRMC2, TNIK, XPNPEP3, LAMTOR1, YBX1, NOTCH3, PCBP1, LRRC8E, GNAS, DDRGK1, HCCS, XYLB, SLC25A3, RAB8A, LIMA1, SCAMP3, RBMX, RTCB, NEK9, AIP, NDUFS3, GLYCTK, MATR3, AGTRAP, NDUFA10, RPS11, CLN6, PLPBP, PDCD6, RPL12, SACM1L, SMN1, FASN, DDX17, CSDE1, DHX9, MYO1B, CISD2, PDHA1, SLC3A2, GSR, ARMC1, LSM12, PABPC4, CAPRIN1, ATP12A, SSR3, TNRC6B, SEC61A1, HSD17B10, UBXN4, RPS9, AASDHPPT, GMPS, RPS6, KHSRP, RPL35, NOSIP, EHMT1, RAP1A, RPL13, NCAPD2, UNC5D, TRIR, TCP1, MCCC2, PDHB, CBS, MRPL39, HLTF, RPL26, ALDH18A1, TOMM22, MCM5, DMBT1, HSPA8, FAU, GAPDH, VCP, ATP2A2, TBC1D4, PUS10, HDGF, RPS8, TIMM44, TOMM20, OCIAD1, IMPDH2, VDAC1, RPL11, SNRPA1, DNAJA1, TRIM37, NDUFC2-KCTD14, NFKBIE, CAPZA1, AFG3L2, SERBP1, EEF1B2, SCRIB, RPS27, CD19, XRCC5, RPL21, CTPS1, VPS35, H2AC11, RPL7, GANAB, HSPA9, VBP1, RTF2, AKAP1, CD81, ATP5F1A, DHX15, SFPQ, RAB7A, HSP90B1, CNBP, RPL29, LRRC40, SDHB, PLS3, UBE2M, NSF, IGF2BP1, HNRNPF, PHB1, PTBP1, EWSR1, RPL5, DARS1, HDAC6, MRPS5, PABPC4L, MAP4, RPL14, HRNR, MAT2A, DNAJA3, SCO1, RPS20, ATAD3B, FAF2, MRPS35, PRDX6, RPS19, PHB2, RAB1A, IMMT, QKI, SLC7A5, RPL19, RPS14, RPN1, CSRP2, PTGES3, FN3KRP, TMEM109, VAT1, ANXA2, ATP5F1B, GNB1, PLS1, ADRM1, CLTC, DNASE2B, CPOX, KPNB1, RPS4X, TEX264, ATP5PO, RPL38, RPL23A, PSMD9, MYBBP1A, PARK7, RPL18A, CORO1C, DDX3X, PABPC1, HSPA1A, H1-4, WDR6, CYC1, ARFGAP1, NDUFAF2, CEP170B, TARDBP, SMC4, RPS3, RPS2, CALCA, RPL27, LDHA, HSPA5, HNRNPA1, DOCK2, PCMT1, COMT, ZC3HAV1L, CCNB1, HNRNPU, CCT6A, SLC16A1, IRS4, DCTPP1, RAB10, NSDHL, RPS7, CCT7, UACA, HADHA, RPS27A, PRSS1, ENO1, MARCKS, HSPH1, PHGDH, ACLY, SRSF3, TRPC4AP, ACTBL2, H2BC12, ATP1B3, RPL31, RPL13A, DNPEP, NCAPH, CFAP299, SDHA, TARS2, HSP90AA1, PGAM5, RPS16, RPL36A, EFHD2, GNMT, TMPO, NDUFB4, KARS1, ATP5ME, PARP1, SLC25A5, ZW10, LARS1, DBN1, NUCLEOLIN, RPL37, UQCRC2, RPL27A, TOMM70, RPL18, ESYT1, OPA1, RPL24, RAB1B, RPL8, SLC1A5, RHOA, RPL3, TXLNG, HNRNPH1, TRIM28, SSBP1, CCT8, TXN, TECR, RPS10, TMEM245, MCMBP, FAM217B, BSG, PITPNB, PSMD7, RPL17, CADM1, MRPS34, BOLA2, PFN2, NDUFS2, HMGB1, SEC62, GART, HNRNPM, RPS18, RPS13, CDK15, PPP6C, FARSA, HNRNPA3, DST, YEATS4, LYN, NDUFA7, UBA1, RBM4, FAM47B, ALB, USP30, HSPA6, LCK, RAB5C, SYNE2, NME4, TUFM, RPL6, RPL4, SEC61B, MCM3, SFXN1, RPS29, TOR1AIP1, VDAC2, DUT, CCT2, ATXN2L, GIPR, PSMD2, CHMP1A, ZMPSTE24, DNAAF5, CTTN, PCYT1A, CNP, XPO1, NME1, AIMP2, ACTG1, MYO1C, MAT2B, DSG2, CD99, HSP90AB1, C1QBP, ATP1A1, TIMM50, RAB21, HNRNPA2B1, SRPRB, NEK10, RPL7A, MTHFD1L, NUMA1, CREBBP, SEC22B, EEF2, MT-CO2, NONO, MARCKSL1, RCC2, CYP51A1, PITHD1, SCCPDH, RPSA, PLEKHH2, DDX21, HLA-A, RPL10A, DDOST, RPS23, CYB5R3, SLC7A1, MTHFD1, RAN, SRP14, AGK, TFRC, MTDH, GNB1L, RUVBL2, TK1, PRKAR2A, TTC1, ISOC1, TMX1, ATP5PB, RAB14, ADO, RPL10L, RAC2, HSPD1, RRBP1, GOLGB1, MIF, TP53, LRPPRC, PGRMC1, CRKL, RPS17, MRPS27, NUP155, CDC42, CHEK1, GSPT2, SRPRA, HNRNPA0, TRAP1, POTEF, RPS3A, CTNND1, PPA2, HNRNPAB, LETM1, EPRS1, RPS5, DLST, IPO5, HSDL2, COX4I1, TNPO1, VASH2, LRRC59
